Paper: PMC3179316
Source: Rummagene, which extracts columns of genes from supplementary tables. Genes are given as human symbols even where the study used another organism, and not in the table's order.

Column: jbmr0026-0072.nxml--Unnamed_9
Caption: 7 poly-miRTSs are potential binding sites for 12 distinct miRNAs (eg, miR-146a and miR-146b) (**Table 2**)  Associations of Poly-miRTSs With Femoral Neck BMD in the Initial and Replicate StudiesGene symbolFGF2FBXO5FLJ11506PLEKHG1ZNF239TPD52VNN1
Genes (6): FGF2, FBXO5, TPD52, PLEKHG1, VNN1, ZNF239
